Paper: PMC4591413
Source: Rummagene, which extracts columns of genes from supplementary tables. Genes are given as human symbols even where the study used another organism, and not in the table's order.

Column: jes-26-073.nxml--Gene
Caption: II collagen α1 chain (Col2a1), were amplified using the specific primer sets shown in **Table 1**  Sequences of primer sets used for qRT-PCRGAPDHCD44CD73CD90CD105CD146OCNPPARgCol2a1
Genes (6): BGLAP, CD44, GAPDH, MCAM, NT5E, THY1
